Paper: PMC6373380
Source: Rummagene, which extracts columns of genes from supplementary tables. Genes are given as human symbols even where the study used another organism, and not in the table's order.

Column: 40620_2018_556_MOESM1_ESM.docx-0-Protein
Caption: Supplementary material 1 (DOCX 16 KB)
Genes (75): MMP7 TNFSF10 HGF MPO CXCL16 PLAUR RETN IL4 SIRT2 OLR1 TNFRSF11B SRC IL18 CCL3 ITGB1BP2 HBEGF CTSL KLK11 RNASE3 MMP1 MMP10 PAPPA IL6R CASP8 CCL2 PECAM1 CXCL6 PRL CD40 GAL VEGFD TNFRSF1B MMP3 CD40LG CHI3L1 MUC16 SPON1 CCL4 TNFRSF10B REN MB TNFRSF1A CTSD CSF1 FGF23 IL6 AGRP XPNPEP2 EGF CSTB KITLG NPPB IKBKG CCL20 SELPLG GDF15 S100A12 MMP12 TNFSF14 SELE IL27 CXCL8 VEGFA KLK6 TF ESM1 TEK FABP4 PTX3 CXCL1 IL16 CX3CL1 TNFSF11 LEP FAS
